Gene lists read by software from the paper's tables and supplementary files (Rummagene). Names were converted to human gene symbols, whatever the organism studied; row order is not kept.

Genes (1652): AACS, AAGAB, AAMP, AAR2, AARS1, AASDHPPT, AASS, AATF, ABCE1, ABCF2, ABRAXAS2, ACACA, ACADM, ACADSB, ACAT1, ACBD3, ACIN1, ACLY, ACO2, ACOT7, ACSL1, ACSL3, ACTB, ACTG1, ACTL6A, ACTN1, ACTN4, ACTR10, ACTR1A, ACTR1B, ACTR2, ACTR3, ADAMTS1, ADAR, ADAT3, ADK, ADNP, ADRM1, ADSL, ADSS2, AFG2A, AFG2B, AGL, AGPS, AGTPBP1, AHCY, AHSA1, AIFM1, AIMP1, AIMP2, AK4, AKAP12, AKAP8L, AKR1B1, AKR7A2, AKT1S1, ALB, ALDH18A1, ALDH1B1, ALDH7A1, ALDH9A1, ALG1, ALOX5AP, ANAPC1, ANAPC15, ANAPC2, ANAPC4, ANAPC5, ANAPC7, ANK2, ANKFY1, ANKHD1, ANKRD12, ANKRD17, ANP32E, ANXA2, ANXA6, AP1B1, AP1G1, AP1M1, AP2B1, AP3B1, AP3D1, AP3M1, AP3S1, APEH, APLP1, APP, APPL1, APRT, AQP7, AQR, ARAP1, ARCN1, ARG1, ARHGAP26, ARHGAP35, ARHGDIA, ARHGEF1, ARID3A, ARID5A, ARIH1, ARIH2, ARK2N, ARL3, ARMC6, ARMC8, ASCC3, ASCL5, ASH2L, ASNS, ASPH, ASPSCR1, ASTN2, ATF7IP, ATG16L1, ATG3, ATG4B, ATIC, ATL1, ATM, ATP5F1A, ATP5F1B, ATP5F1C, ATP5PO, ATP6V1A, ATP6V1H, ATXN10, AZGP1, BABAM1, BABAM2, BAD, BAG2, BAZ1A, BCAS2, BCCIP, BCKDHB, BIRC6, BLMH, BLOC1S3, BLOC1S4, BLVRA, BLVRB, BOD1L1, BOP1, BPTF, BRAT1, BRMS1L, BSDC1, BTAF1, BUB3, BUD23, BYSL, BZW1, C12orf76, C1QBP, C5orf22, CA8, CACYBP, CAD, CALR, CALU, CAMK2D, CAMK4, CAND1, CANX, CAPN1, CAPN2, CAPNS1, CAPRIN1, CAPZA1, CAPZA2, CAPZB, CARM1, CASC3, CASP14, CASP8, CAT, CBFB, CBR1, CBR3, CBS, CBX1, CBX5, CC2D1A, CC2D1B, CC2D2B, CCAR1, CCAR2, CCDC12, CCDC47, CCDC50, CCDC71, CCDC97, CCNT1, CCT2, CCT3, CCT4, CCT5, CCT6A, CCT7, CCT8, CD2BP2, CD44, CDC123, CDC16, CDC23, CDC34, CDC37, CDC42, CDC42BPB, CDC42BPG, CDC73, CDH2, CDK3, CDK4, CDK5, CDK5RAP3, CDKL1, CENPQ, CEP43, CERT1, CFAP298, CFDP1, CHAF1B, CHCHD4, CHD3, CHD4, CHEK2, CHGA, CHORDC1, CHP1, CHUK, CIAO1, CIAO2A, CKAP5, CKB, CLASP1, CLGN, CLIC1, CLIC4, CLIP1, CLNS1A, CLPP, CLPX, CLSTN1, CLTA, CLTB, CLTC, CLTCL1, CLU, CLUH, CMPK1, CNOT1, CNOT12, CNP, CNPY4, COA7, COASY, COG7, COG8, COL14A1, COLGALT1, COMMD4, COMT, COPA, COPB1, COPB2, COPE, COPG1, COPG2, COPRS, COPS2, COPS3, COPS4, COPS5, COPS6, COPS7A, COPS7B, COPS8, COQ8A, CORO1C, COX11, CPNE3, CPSF1, CPSF2, CPSF3, CPSF6, CPSF7, CPVL, CRELD2, CRK, CRKL, CRNKL1, CRTAP, CS, CSDE1, CSE1L, CSK, CSNK2A2, CST1, CSTA, CSTB, CSTF2T, CTBP2, CTDP1, CTNNB1, CTNNBL1, CTPS1, CTR9, CTSB, CTSD, CTTN, CUL1, CUL2, CUL3, CUL5, CWF19L1, CYB5R3, CYFIP1, CYFIP2, CYP51A1, DAG1, DAP3, DARS1, DAZAP1, DBN1, DBNL, DCAF6, DCAF8, DCC, DCD, DCPH1, DCTN2, DCTN3, DCTN4, DCUN1D5, DDB1, DDOST, DDX1, DDX17, DDX39A, DDX39B, DDX41, DDX42, DDX47, DDX49, DDX5, DDX6, DEK, DFFA, DHCR7, DHPS, DHRS7, DHX15, DHX36, DHX38, DHX40, DHX9, DIABLO, DIAPH1, DICER1, DIMT1, DKK3, DLD, DLST, DMD, DNAAF10, DNAAF5, DNAH17, DNAJA1, DNAJA2, DNAJB1, DNAJB11, DNAJB6, DNAJC2, DNAJC7, DNM1L, DNM2, DNMT1, DOCK1, DOCK7, DOK5, DOP1B, DPCD, DPF2, DPM1, DPYS, DPYSL2, DPYSL3, DRAP1, DRG1, DRG2, DSC1, DSG1, DSP, DTNBP1, DUSP6, DYM, DYNC1H1, DYNC1I2, DYNC1LI1, DYNC1LI2, DZIP3, ECD, ECHDC1, ECHS1, ECI2, ECM1, ECSIT, EDRF1, EEA1, EEF1B2, EEF1D, EEF1G, EEF2, EFTUD2, EHD4, EIF2AK2, EIF2AK4, EIF2B3, EIF2B4, EIF2B5, EIF2S1, EIF2S2, EIF3A, EIF3B, EIF3D, EIF3E, EIF3F, EIF3G, EIF3H, EIF3I, EIF3J, EIF3K, EIF3L, EIF3M, EIF4A1, EIF4A3, EIF4G1, EIF4G2, EIF4G3, EIF4H, EIF5, EIF5B, EIF6, EIPR1, ELAC2, ELAVL1, ELP1, ELP3, EML4, ENO1, EPB41L2, EPB41L3, EPPK1, EPRS1, EPS15, ERCC6L, ERO1A, ERP44, ERRFI1, ESD, ESYT1, ETF1, ETFA, ETFB, EXOC2, EXOC3, EXOC5, EXOC8, EXOSC10, EXOSC3, EXOSC4, EXOSC5, EXOSC6, EXOSC8, EXOSC9, EYA3, F8A1, FABP5, FAF1, FAF2, FAM169A, FANCD2, FANCI, FARSA, FARSB, FASN, FASTKD4, FBL, FBXO21, FBXO22, FDFT1, FDPS, FDXR, FECH, FEN1, FHIP2A, FIP1L1, FKBP15, FKBP3, FKBP4, FKBP5, FLAD1, FLG2, FLII, FLNA, FLNB, FN1, FNBP4, FOLR2, FSCN1, FTO, FUBP3, FUCA2, FYCO1, G3BP1, G3BP2, G6PD, GAA, GABPA, GALK1, GANAB, GAPDH, GAPVD1, GART, GATAD2A, GATAD2B, GBF1, GCDH, GCLM, GCN1, GEMIN4, GEMIN5, GET3, GET4, GFM1, GFM2, GFPT1, GGCT, GID8, GIGYF2, GINS4, GLA, GLMN, GLO1, GLRX3, GMDS, GMNN, GMPPA, GMPPB, GMPS, GNA13, GNAI1, GNAS, GNB1, GNB2, GNE, GNL1, GNL3, GNPAT, GNPNAT1, GOLGA2, GOLGA3, GOLGB1, GOLM1, GOLPH3, GORASP2, GPHN, GPKOW, GPN1, GPN3, GPS1, GPSM1, GPX1, GRHPR, GRWD1, GSDMA, GSK3B, GSPT1, GSPT2, GSTK1, GSTM3, GSTP1, GTF2A1, GTF2E1, GTF2I, GTF3C1, GTF3C3, GTF3C5, GTPBP1, GYG1, GYS1, H4C1, HABP2, HACL2, HADH, HADHA, HADHB, HAT1, HAX1, HBB, HBS1L, HDAC1, HDAC2, HDAC6, HDGF, HDHD5, HDLBP, HEATR1, HEATR3, HECTD1, HEXIM1, HIKESHI, HINT3, HK1, HK2, HMGCS1, HMGN5, HNRNPA0, HNRNPA2B1, HNRNPA3, HNRNPAB, HNRNPC, HNRNPD, HNRNPDL, HNRNPF, HNRNPH1, HNRNPH2, HNRNPH3, HNRNPK, HNRNPL, HNRNPM, HNRNPR, HNRNPU, HPRT1, HPS6, HRNR, HSD17B10, HSD17B12, HSD17B4, HSDL2, HSP90AA1, HSP90AB1, HSP90B1, HSPA12A, HSPA14, HSPA4, HSPA4L, HSPA5, HSPA8, HSPA9, HSPB1, HSPBP1, HSPD1, HSPH1, HTN1, HTT, HUWE1, HYOU1, IARS1, IDH2, IDH3A, IDH3B, IDH3G, IDI1, IFIT2, IFIT5, IFT27, IGF2BP1, IGF2BP2, IGF2BP3, IK, ILF2, IMPACT, IMPDH1, IMPDH2, INA, INF2, INTS1, INTS2, IPO4, IPO5, IPO7, IPO9, IQCB1, IQGAP1, IQGAP2, IRAK1, IRAK4, IRF2BP2, IRGQ, IRS4, ISM2, ISY1, ISYNA1, ITPA, ITSN2, IVD, IWS1, JMJD6, JOSD1, JPH4, JUP, KATNA1, KATNAL2, KCMF1, KCTD5, KHSRP, KIAA1755, KIF11, KIF21A, KIF4A, KIFBP, KIFC3, KLC4, KLHL17, KLHL20, KLHL22, KMT2B, KNTC1, KPNA1, KPNA2, KPNA3, KPNB1, KPRP, KRT1, KRT10, KRT14, KRT16, KRT17, KRT18, KRT2, KRT3, KRT4, KRT5, KRT73, KRT76, KRT77, KRT78, KRT80, KRT84, KRT9, KRTAP16-1, KRTAP3-2, KRTAP3-3, KRTAP4-3, KRTAP9-3, KSR2, KTI12, L2HGDH, LAMA1, LAMA4, LAMB1, LAMC1, LANCL1, LARP4B, LARS1, LASP1, LDHA, LDHB, LEO1, LETM1, LGALS3BP, LGALS7, LIG1, LIG3, LIMA1, LIPA, LLGL1, LMAN2, LMNB1, LMNB2, LMTK2, LONP1, LRBA, LRPPRC, LRRC40, LRRC47, LRRFIP1, LRWD1, LSM12, LTBP1, LTBP2, LTBP4, LTF, LTN1, LUM, LYPLA1, LYPLAL1, LYZ, M6PR, MACF1, MAD2L1, MAEA, MAGED2, MAN1A1, MAP1A, MAP1B, MAP1S, MAP2K1, MAP2K2, MAP4, MAPK1, MAPRE1, MAPRE2, MAPRE3, MARCKS, MARS2, MAT2A, MATR3, MBD2, MBD3, MCAT, MCM2, MCM3, MCM4, MCM5, MCM6, MCM7, MCMBP, MDC1, MEA1, MEAK7, MED13L, MED20, MEMO1, METTL13, METTL16, MGARP, MGMT, MIA3, MIB2, MICAL3, MIER1, MINDY3, MMAB, MMS19, MOGS, MON2, MPG, MPO, MPST, MRI1, MRPL10, MRPL19, MRPL28, MRPL37, MRPL39, MRPL4, MRPS22, MRPS23, MRPS27, MRPS30, MRPS35, MRPS9, MRTO4, MSH2, MSH6, MSN, MSTO1, MTA1, MTA2, MTA3, MTHFD1, MTHFD1L, MTOR, MTR, MTREX, MYBBP1A, MYG1, MYLK2, MYO18A, MYO6, NAA15, NAA16, NAA25, NACA, NACC1, NADK2, NAE1, NAGK, NAGS, NANOS1, NANS, NAP1L1, NAP1L4, NARS1, NASP, NCAM1, NCAPD2, NCAPD3, NCAPG, NCAPG2, NCBP1, NCCRP1, NCDN, NDRG1, NDUFA10, NDUFS3, NEFL, NEK9, NELFA, NELFB, NEMF, NES, NFS1, NFU1, NHLRC2, NIBAN1, NID1, NID2, NMD3, NMT1, NOL11, NOL3, NONO, NPEPPS, NPLOC4, NPM1, NPM3, NRBP1, NRDC, NSDHL, NSF, NSFL1C, NSUN2, NT5C, NT5C2, NTMT1, NTPCR, NUBP2, NUCB1, NUCLEOLIN, NUDT16L1, NUDT21, NUP155, NUP188, NUP205, NUP214, NUP43, NUP62, NUP62CL, NUP85, NUP88, NXF1, OAT, OGA, OGDH, OGFOD1, OGFR, OLA1, OR2A1, OR2AK2, ORC2, ORC4, OS9, OSBPL9, OSTF1, OTUB1, OVCA2, OXSR1, P4HA1, P4HA2, P4HB, PA2G4, PABPN1, PACSIN2, PAF1, PAFAH1B2, PAFAH1B3, PAGR1, PAICS, PAPSS1, PAPSS2, PARP1, PCBP1, PCBP2, PCBP3, PCGF1, PCID2, PCMT1, PCNA, PCYOX1, PCYOX1L, PDCD10, PDCD2L, PDCD4, PDCD6IP, PDCL, PDE12, PDE4D, PDHA1, PDHB, PDIA3, PDIA4, PDIA6, PDK3, PDLIM5, PEG10, PELO, PES1, PEX14, PEX19, PEX5, PFAS, PFKL, PFKM, PFKP, PGAM5, PGD, PGK1, PGLS, PGM3, PGRMC1, PHAX, PHF6, PHGDH, PHKG2, PI4KA, PIGR, PIK3CA, PIP, PITHD1, PKM, PKP1, PLAA, PLK1, PLOD1, PLS1, PLS3, PM20D2, PMPCA, PMPCB, PMVK, PNKP, PNMA2, PNMA3, PNN, PODXL, PODXL2, POGZ, POLA1, POLA2, POLD1, POLD2, POLD3, POLE, POLR1A, POLR1B, POLR1C, POLR2A, POLR2B, POLR2C, POLR2E, POLR2G, POLR3A, POLR3C, POLR3D, POLR3E, POLR3H, POLRMT, POR, PPA1, PPID, PPIP5K1, PPM1E, PPM1G, PPP1CA, PPP1CB, PPP1R7, PPP1R8, PPP2R1A, PPP4C, PPP4R1, PPP4R2, PPP4R3A, PPP4R4, PPP5C, PPP6C, PPP6R1, PPP6R3, PRDX1, PRDX2, PRDX3, PRDX4, PRDX6, PREP, PRIM1, PRIM2, PRKAA1, PRKAG1, PRKAR2A, PRKAR2B, PRKCI, PRKCSH, PRKDC, PRKG1, PRMT1, PRMT3, PRMT5, PRORP, PRPF19, PRPF31, PRPF38A, PRPF39, PRPF4, PRPF6, PRPF8, PRPS1, PRPS2, PRPSAP1, PRPSAP2, PRRC2B, PSMA1, PSMA2, PSMA3, PSMA4, PSMA5, PSMA6, PSMB1, PSMB2, PSMB3, PSMB4, PSMB5, PSMB6, PSMB7, PSMC1, PSMC2, PSMC3, PSMC4, PSMC5, PSMC6, PSMD1, PSMD10, PSMD11, PSMD12, PSMD13, PSMD14, PSMD2, PSMD3, PSMD4, PSMD5, PSMD6, PSMD7, PSMD8, PSMD9, PSME3, PSME4, PSMG1, PSPC1, PSTPIP2, PTBP1, PTCD3, PTGES2, PTGES3, PTGR3, PTMA, PTMS, PTPMT1, PTPRG, PURA, PURB, PUS1, PUS7, PWP1, PWP2, PYCR1, PYCR2, PYCR3, PYGL, QNG1, QTRT1, RAB10, RAB13, RAB14, RAB18, RAB21, RAB3GAP1, RAB3GAP2, RAB3IP, RAB5A, RAB5C, RAB7A, RAB8A, RAB9A, RABGGTA, RACK1, RAD21, RAD23A, RAD51C, RAE1, RALGPS2, RALY, RAN, RANBP1, RANBP2, RANBP3, RANBP9, RANGAP1, RAP2C, RARS1, RBBP4, RBBP5, RBBP7, RBM14, RCC1, RCC2, RCL1, RCN1, RCN2, RECQL, RELA, RELCH, RETREG3, RFC2, RFC3, RIC8A, RIF1, RILPL1, RIMOC1, RING1, RNF126, RNF14, RNF2, RNGTT, RNH1, RNPEP, RO60, RPA1, RPA2, RPAP1, RPAP2, RPAP3, RPL10A, RPL13, RPL13A, RPL14, RPL18, RPL18A, RPL19, RPL27A, RPL5, RPL7, RPL7L1, RPL9, RPLP0, RPLP1, RPLP2, RPN1, RPN2, RPP30, RPRD1B, RPS2, RPS3, RPS3A, RPS4X, RPS5, RPS6, RPS6KA3, RPS7, RPS8, RPS9, RPSA, RPTOR, RRAS2, RRM1, RSF1, RTCA, RTCB, RTF1, RTN3, RTN4, RTRAF, RUFY1, RUVBL1, RUVBL2, RWDD1, S100A8, S100A9, SAAL1, SACM1L, SAE1, SAFB, SAMHD1, SAP30BP, SAR1A, SARM1, SARNP, SART3, SASH1, SBDS, SBF1, SBSN, SCAF1, SCAMP3, SCCPDH, SCFD1, SCRN1, SCYL3, SDF2, SDF2L1, SDF4, SDHA, SDHB, SDR39U1, SEC22B, SEC23A, SEC63, SELENOO, SERBP1, SERPINB12, SERPINB6, SETD7, SETDB1, SEZ6L2, SF3A3, SF3B1, SF3B2, SF3B3, SF3B4, SFN, SFPQ, SGPL1, SGTA, SH3BGR, SHMT2, SHTN1, SIN3A, SIRT1, SKIC2, SKIC3, SKIC8, SLAIN1, SLC25A1, SLC25A11, SLC25A5, SLC25A6, SLC27A2, SLC4A1AP, SLC7A6OS, SLFN11, SLK, SLTM, SMAD2, SMAD3, SMARCA2, SMARCAD1, SMARCB1, SMARCC1, SMARCC2, SMARCD1, SMARCE1, SMC1A, SMC2, SMC3, SMC4, SMCHD1, SMCO2, SMCR8, SMG9, SMR3B, SMS, SMU1, SMYD5, SND1, SNRNP200, SNRNP70, SNRPA1, SNRPB2, SNW1, SNX1, SNX2, SNX27, SNX6, SNX9, SON, SORD, SP1, SPAG9, SPARC, SPATA31D1, SPC24, SPINDOC, SPR, SPTAN1, SPTB, SPTBN1, SPTBN2, SPTLC2, SQSTM1, SRM, SRP54, SRP68, SRP72, SRPRB, SRRM2, SRRT, SRSF9, SSB, SSBP1, SSR1, SSRP1, ST8SIA4, STAG2, STAT1, STAT3, STIP1, STK24, STK39, STRAP, STRN, STRN3, STRN4, STUB1, STX8, STXBP2, SUCLA2, SUCLG1, SUDS3, SUGP1, SUGT1, SUOX, SUPT16H, SUPT5H, SUPT6H, SUSD5, SYAP1, SYCP1, SYK, SYMPK, SYNCRIP, SYPL1, TALDO1, TAMM41, TARBP1, TARS1, TARS2, TASOR, TBC1D15, TBC1D17, TBC1D4, TBC1D9B, TBCB, TBCD, TBCE, TBPL1, TCERG1, TCOF1, TCP1, TECR, TERF2IP, TFB1M, TFCP2, TFDP1, TGM3, THADA, THOC1, THOC2, THOC6, THOP1, THUMPD3, TIGAR, TIMELESS, TIMM44, TIMM50, TIPRL, TLN1, TMED9, TMEM14B, TMEM33, TMOD3, TMPO, TMT1A, TMX4, TNC, TNPO1, TNPO3, TOMM34, TOMM70, TOP2A, TP53BP1, TP53RK, TPM1, TPM3, TPM4, TPP1, TPR, TPT1, TRA2A, TRAF6, TRANK1, TRAPPC12, TRAPPC4, TRAPPC5, TRIM25, TRIM28, TRIM33, TRIP10, TRIP12, TRIP13, TRMT1, TRMT10C, TRMT2A, TRMT5, TRMT61A, TRUB1, TSFM, TSLIG1, TSLIG3B, TSN, TSR1, TSR2, TSSC4, TST, TTBK1, TTC1, TTC34, TTC38, TTC39B, TTLL12, TUBA1C, TUBB, TUBB2A, TUBB2B, TUBB3, TUBB4A, TUBB4B, TUBB6, TUBB8, TUBGCP2, TUFM, TXN, TXNL1, TYSND1, U2AF2, UBA1, UBA2, UBA3, UBA5, UBE2O, UBE2R2, UBR1, UBR2, UBR4, UBR5, UBR7, UBXN1, UBXN7, UCHL1, UCHL5, UFL1, UGDH, UGGT1, UHRF1, UMPS, UNC119B, UNC45A, UPF1, UPF2, URI1, UROD, USO1, USP10, USP11, USP14, USP15, USP24, USP34, USP39, USP47, USP5, USP7, USP9X, UTP15, UTP25, UTRN, VARS1, VAT1, VBP1, VCAN, VCL, VCP, VIM, VPS13C, VPS26A, VPS26B, VPS29, VPS33A, VPS33B, VPS35, VPS45, VPS4A, VPS4B, VPS53, VPS9D1, WAPL, WASF2, WASHC2C, WASHC3, WASHC4, WASL, WDHD1, WDR1, WDR12, WDR26, WDR3, WDR43, WDR55, WDR77, WDR81, WDR82, WRAP53, WRNIP1, WTAP, XPNPEP1, XPO1, XPO5, XPO7, XPOT, XRCC1, XRCC3, XRCC4, XRCC5, XRCC6, YARS1, YARS2, YBX1, YBX3, YIF1B, YIPF2, YWHAB, YWHAE, YWHAG, YWHAH, YWHAQ, YWHAZ, ZBED4, ZBTB7A, ZC3H12B, ZC3H15, ZCCHC8, ZEB1, ZFYVE27, ZG16B, ZMYM3, ZNF428, ZNF638, ZNRD2, ZPR1, ZZEF1
Column: elife-78513-fig2-data1.xlsx-in-gel_ABV5811-Gene_names

Genes (1766): AACS, AAGAB, AAMP, AAR2, AARS1, AASDHPPT, AASS, AATF, ABCE1, ABCF2, ABRAXAS2, ACACA, ACADM, ACADSB, ACAT1, ACBD3, ACIN1, ACLY, ACO2, ACOT7, ACSL1, ACSL3, ACTA1, ACTB, ACTG1, ACTL6A, ACTN1, ACTN4, ACTR10, ACTR1A, ACTR1B, ACTR2, ACTR3, ADAMTS1, ADAR, ADAT3, ADK, ADNP, ADRM1, ADSL, ADSS2, AFG2A, AFG2B, AGL, AGPS, AGTPBP1, AHCY, AHSA1, AIFM1, AIMP1, AIMP2, AK1, AK4, AKAP12, AKAP8L, AKR1B1, AKR7A2, AKT1S1, ALB, ALDH18A1, ALDH1B1, ALDH7A1, ALDH9A1, ALG1, ALOX5AP, AMY2B, ANAPC1, ANAPC15, ANAPC2, ANAPC4, ANAPC5, ANAPC7, ANK2, ANKFY1, ANKHD1, ANKRD12, ANKRD17, ANP32A, ANP32E, ANXA2, ANXA6, AP1B1, AP1G1, AP1M1, AP2A1, AP2B1, AP3B1, AP3D1, AP3M1, AP3S1, APEH, APLP1, APP, APPL1, APRT, AQP7, AQR, ARAF, ARAP1, ARCN1, ARFGEF1, ARG1, ARHGAP26, ARHGAP35, ARHGDIA, ARHGEF1, ARID1A, ARID3A, ARID5A, ARIH1, ARIH2, ARK2N, ARL3, ARMC6, ARMC8, ASCC3, ASCL5, ASH2L, ASNS, ASPH, ASPSCR1, ASTN2, ATF7IP, ATG16L1, ATG3, ATG4B, ATG5, ATIC, ATL1, ATM, ATP5F1A, ATP5F1B, ATP5F1C, ATP5PO, ATP6V1A, ATP6V1H, ATXN10, AZGP1, BABAM1, BABAM2, BACC1, BAD, BAG2, BAG6, BAZ1A, BCAS2, BCCIP, BCKDHB, BCL7B, BIRC6, BLMH, BLOC1S3, BLOC1S4, BLOC1S5, BLVRA, BLVRB, BOD1L1, BOP1, BPTF, BRAT1, BRMS1L, BSDC1, BTAF1, BUB3, BUD23, BYSL, BZW1, C11orf58, C12orf76, C1QBP, C5orf22, CA8, CACYBP, CAD, CALR, CALU, CAMK1, CAMK2D, CAMK4, CAND1, CANX, CAPN1, CAPN2, CAPNS1, CAPRIN1, CAPZA1, CAPZA2, CAPZB, CARM1, CASC3, CASP14, CASP8, CAT, CBFB, CBR1, CBR3, CBS, CBX1, CBX5, CC2D1A, CC2D1B, CC2D2B, CCAR1, CCAR2, CCDC12, CCDC47, CCDC50, CCDC71, CCDC97, CCNT1, CCT2, CCT3, CCT4, CCT5, CCT6A, CCT7, CCT8, CD2BP2, CD44, CDC123, CDC16, CDC23, CDC34, CDC37, CDC42, CDC42BPB, CDC42BPG, CDC73, CDH2, CDK3, CDK4, CDK5, CDK5RAP3, CDKL1, CENPQ, CEP43, CERT1, CFAP298, CFDP1, CHAF1B, CHCHD4, CHD3, CHD4, CHEK2, CHGA, CHORDC1, CHP1, CHUK, CHURC1-FNTB, CIAO1, CIAO2A, CKAP5, CKB, CKMT1A, CLASP1, CLGN, CLIC1, CLIC4, CLIP1, CLNS1A, CLPP, CLPX, CLSTN1, CLTA, CLTB, CLTC, CLTCL1, CLU, CLUH, CMPK1, CNOT1, CNOT12, CNP, CNPY4, COA7, COASY, COG7, COG8, COL14A1, COLGALT1, COMMD4, COMT, COPA, COPB1, COPB2, COPE, COPG1, COPG2, COPRS, COPS2, COPS3, COPS4, COPS5, COPS6, COPS7A, COPS7B, COPS8, COQ8A, CORO1C, COX11, CPNE3, CPSF1, CPSF2, CPSF3, CPSF6, CPSF7, CPVL, CRELD2, CRK, CRKL, CRNKL1, CRTAP, CS, CSDE1, CSE1L, CSK, CSNK2A1, CSNK2A2, CSNK2B, CST1, CSTA, CSTB, CSTF2T, CTBP2, CTDP1, CTNNB1, CTNNBL1, CTPS1, CTR9, CTSB, CTSD, CTTN, CUL1, CUL2, CUL3, CUL4A, CUL5, CWF19L1, CYB5R3, CYFIP1, CYFIP2, CYP51A1, DAG1, DAP3, DARS1, DAZAP1, DBN1, DBNL, DCAF6, DCAF8, DCC, DCD, DCPH1, DCTN1, DCTN2, DCTN3, DCTN4, DCUN1D5, DDB1, DDOST, DDX1, DDX17, DDX19A, DDX39A, DDX39B, DDX3X, DDX41, DDX42, DDX47, DDX49, DDX5, DDX6, DEK, DFFA, DHCR7, DHFR, DHPS, DHRS4, DHRS7, DHX15, DHX36, DHX38, DHX40, DHX9, DIABLO, DIAPH1, DICER1, DIMT1, DKK3, DLD, DLST, DMD, DNAAF10, DNAAF5, DNAH17, DNAJA1, DNAJA2, DNAJB1, DNAJB11, DNAJB6, DNAJC2, DNAJC7, DNM1L, DNM2, DNMT1, DOCK1, DOCK7, DOK5, DOP1B, DPCD, DPF2, DPM1, DPYS, DPYSL2, DPYSL3, DRAP1, DRG1, DRG2, DSC1, DSG1, DSP, DTNBP1, DUSP6, DYM, DYNC1H1, DYNC1I2, DYNC1LI1, DYNC1LI2, DZIP3, ECD, ECHDC1, ECHS1, ECI2, ECM1, ECPAS, ECSIT, EDRF1, EEA1, EEF1B2, EEF1D, EEF1E1, EEF1G, EEF2, EFTUD2, EHD1, EHD4, EIF2AK2, EIF2AK4, EIF2B3, EIF2B4, EIF2B5, EIF2S1, EIF2S2, EIF2S3, EIF3A, EIF3B, EIF3C, EIF3D, EIF3E, EIF3F, EIF3G, EIF3H, EIF3I, EIF3J, EIF3K, EIF3L, EIF3M, EIF4A1, EIF4A3, EIF4E, EIF4G1, EIF4G2, EIF4G3, EIF4H, EIF5, EIF5B, EIF6, EIPR1, ELAC2, ELAVL1, ELP1, ELP3, EML4, ENO1, EPB41L2, EPB41L3, EPPK1, EPRS1, EPS15, ERCC5, ERCC6L, ERO1A, ERP44, ERRFI1, ESD, ESYT1, ETF1, ETFA, ETFB, EXOC2, EXOC3, EXOC5, EXOC8, EXOSC10, EXOSC3, EXOSC4, EXOSC5, EXOSC6, EXOSC8, EXOSC9, EYA3, F8A1, FABP5, FAF1, FAF2, FAM169A, FANCD2, FANCI, FARSA, FARSB, FASN, FASTKD4, FBL, FBXO21, FBXO22, FDFT1, FDPS, FDXR, FECH, FEN1, FHIP2A, FIP1L1, FKBP15, FKBP3, FKBP4, FKBP5, FLAD1, FLG2, FLII, FLNA, FLNB, FN1, FNBP4, FOLR2, FSCN1, FTO, FUBP3, FUCA2, FYCO1, G3BP1, G3BP2, G6PD, GAA, GABPA, GALK1, GANAB, GAPDH, GAPVD1, GART, GATAD2A, GATAD2B, GBF1, GCDH, GCLM, GCN1, GEMIN4, GEMIN5, GET3, GET4, GFM1, GFM2, GFPT1, GGCT, GID8, GIGYF2, GINS4, GLA, GLMN, GLO1, GLRX3, GMDS, GMNN, GMPPA, GMPPB, GMPS, GNA11, GNA13, GNAI1, GNAI2, GNAS, GNB1, GNB2, GNE, GNL1, GNL3, GNPAT, GNPNAT1, GOLGA2, GOLGA3, GOLGB1, GOLM1, GOLPH3, GORASP2, GPHN, GPKOW, GPN1, GPN3, GPS1, GPSM1, GPX1, GRHPR, GRWD1, GSDMA, GSK3B, GSPT1, GSPT2, GSTK1, GSTM3, GSTP1, GTF2A1, GTF2E1, GTF2I, GTF3C1, GTF3C3, GTF3C5, GTPBP1, GYG1, GYS1, H2AC14, H2BC15, H3-3B, H4C1, HABP2, HACL2, HADH, HADHA, HADHB, HAT1, HAX1, HBA1, HBB, HBS1L, HDAC1, HDAC2, HDAC6, HDGF, HDHD5, HDLBP, HEATR1, HEATR3, HECTD1, HEXIM1, HIKESHI, HINT3, HK1, HK2, HLA-A, HMGB1, HMGCS1, HMGN5, HNRNPA0, HNRNPA1, HNRNPA2B1, HNRNPA3, HNRNPAB, HNRNPC, HNRNPCL4, HNRNPD, HNRNPDL, HNRNPF, HNRNPH1, HNRNPH2, HNRNPH3, HNRNPK, HNRNPL, HNRNPM, HNRNPR, HNRNPU, HP, HPRT1, HPS6, HRNR, HSD17B10, HSD17B12, HSD17B4, HSDL2, HSP90AA1, HSP90AB1, HSP90B1, HSPA12A, HSPA14, HSPA1B, HSPA4, HSPA4L, HSPA5, HSPA6, HSPA8, HSPA9, HSPB1, HSPBP1, HSPD1, HSPH1, HTN1, HTT, HUWE1, HYOU1, IARS1, IDH2, IDH3A, IDH3B, IDH3G, IDI1, IFIT2, IFIT5, IFT27, IGF2BP1, IGF2BP2, IGF2BP3, IK, ILF2, ILKAP, IMPACT, IMPDH1, IMPDH2, INA, INF2, INTS1, INTS2, IPO4, IPO5, IPO7, IPO9, IQCB1, IQGAP1, IQGAP2, IRAK1, IRAK4, IRF2BP2, IRGQ, IRS4, ISM2, ISY1, ISYNA1, ITPA, ITSN2, IVD, IWS1, JMJD6, JOSD1, JPH4, JUP, KATNA1, KATNAL2, KCMF1, KCTD5, KHSRP, KIAA1755, KIF11, KIF21A, KIF2C, KIF4A, KIF5B, KIFBP, KIFC3, KLC1, KLC4, KLHL17, KLHL20, KLHL22, KMT2B, KNTC1, KPNA1, KPNA2, KPNA3, KPNA6, KPNB1, KPRP, KRT1, KRT14, KRT16, KRT17, KRT18, KRT2, KRT3, KRT33B, KRT4, KRT5, KRT6A, KRT73, KRT76, KRT77, KRT78, KRT8, KRT80, KRT84, KRT9, KRTAP16-1, KRTAP2-1, KRTAP3-2, KRTAP3-3, KRTAP4-3, KRTAP9-3, KRTAP9-9, KSR2, KTI12, L2HGDH, LAMA1, LAMA4, LAMB1, LAMC1, LANCL1, LARP4B, LARS1, LASP1, LDHA, LDHB, LEO1, LETM1, LGALS3BP, LGALS7, LIG1, LIG3, LIMA1, LIN7C, LIPA, LLGL1, LMAN2, LMNB1, LMNB2, LMTK2, LONP1, LRBA, LRPPRC, LRRC40, LRRC47, LRRFIP1, LRWD1, LSM12, LTBP1, LTBP2, LTBP4, LTF, LTN1, LUM, LYPLA1, LYPLAL1, LYZ, M6PR, MACF1, MACROH2A1, MAD2L1, MAEA, MAGED2, MAN1A1, MAP1A, MAP1B, MAP1S, MAP2K1, MAP2K2, MAP4, MAPK1, MAPRE1, MAPRE2, MAPRE3, MARCKS, MARS2, MAT2A, MATR3, MBD2, MBD3, MCAT, MCM2, MCM3, MCM4, MCM5, MCM6, MCM7, MCMBP, MDC1, MEA1, MEAK7, MED13L, MED20, MEMO1, METTL13, METTL16, METTL2A, MGARP, MGMT, MIA3, MIB2, MICAL3, MIER1, MINDY3, MMAB, MMS19, MOB1A, MOB4, MOGS, MON2, MPG, MPO, MPST, MRI1, MRPL10, MRPL19, MRPL28, MRPL37, MRPL39, MRPL4, MRPS22, MRPS23, MRPS27, MRPS30, MRPS35, MRPS9, MRTO4, MSH2, MSH6, MSN, MSTO1, MTA1, MTA2, MTA3, MTHFD1, MTHFD1L, MTOR, MTR, MTREX, MYBBP1A, MYG1, MYLK2, MYO18A, MYO6, NAA15, NAA16, NAA25, NACA, NACC1, NADK2, NAE1, NAGK, NAGS, NANOS1, NANS, NAP1L1, NAP1L4, NARS1, NASP, NCAM1, NCAPD2, NCAPD3, NCAPG, NCAPG2, NCBP1, NCCRP1, NCDN, NDRG1, NDUFA10, NDUFS3, NEFL, NEK9, NELFA, NELFB, NELFCD, NEMF, NES, NFS1, NFU1, NHLRC2, NIBAN1, NID1, NID2, NMD3, NMT1, NOL11, NOL3, NONO, NPEPPS, NPLOC4, NPM1, NPM3, NR2F1, NRBP1, NRDC, NSDHL, NSF, NSFL1C, NSUN2, NT5C, NT5C2, NTMT1, NTPCR, NUBP2, NUCB1, NUCLEOLIN, NUDT16L1, NUDT21, NUP155, NUP188, NUP205, NUP214, NUP43, NUP62, NUP62CL, NUP85, NUP88, NXF1, OAT, OGA, OGDH, OGFOD1, OGFR, OLA1, OR2A1, OR2AK2, ORC2, ORC4, OS9, OSBPL9, OSTF1, OTUB1, OVCA2, OXSR1, P3H1, P3H4, P4HA1, P4HA2, P4HB, PA2G4, PABPC1, PABPN1, PACSIN2, PAF1, PAFAH1B2, PAFAH1B3, PAGR1, PAICS, PAPSS1, PAPSS2, PARP1, PCBP1, PCBP2, PCBP3, PCGF1, PCID2, PCMT1, PCNA, PCYOX1, PCYOX1L, PDCD10, PDCD2L, PDCD4, PDCD6IP, PDCL, PDE12, PDE4D, PDHA1, PDHB, PDIA3, PDIA4, PDIA6, PDK3, PDLIM5, PEG10, PELO, PES1, PEX14, PEX19, PEX5, PFAS, PFKL, PFKM, PFKP, PGAM1, PGAM5, PGD, PGK1, PGLS, PGM3, PGRMC1, PHAX, PHF6, PHGDH, PHKG2, PI4KA, PIGR, PIK3CA, PIP, PITHD1, PKM, PKP1, PLAA, PLK1, PLOD1, PLS1, PLS3, PM20D2, PMPCA, PMPCB, PMVK, PNKP, PNMA2, PNMA3, PNN, PODXL, PODXL2, POGZ, POLA1, POLA2, POLD1, POLD2, POLD3, POLDIP3, POLE, POLR1A, POLR1B, POLR1C, POLR2A, POLR2B, POLR2C, POLR2E, POLR2G, POLR3A, POLR3C, POLR3D, POLR3E, POLR3H, POLRMT, POR, PPA1, PPID, PPIP5K1, PPM1E, PPM1G, PPP1CA, PPP1CB, PPP1CC, PPP1R7, PPP1R8, PPP2CA, PPP2R1A, PPP2R2A, PPP4C, PPP4R1, PPP4R2, PPP4R3A, PPP4R4, PPP5C, PPP6C, PPP6R1, PPP6R3, PRDX1, PRDX2, PRDX3, PRDX4, PRDX6, PREP, PRIM1, PRIM2, PRKAA1, PRKAG1, PRKAR2A, PRKAR2B, PRKCI, PRKCSH, PRKDC, PRKG1, PRMT1, PRMT3, PRMT5, PRORP, PROSER2, PRPF19, PRPF31, PRPF38A, PRPF39, PRPF4, PRPF6, PRPF8, PRPS1, PRPS2, PRPSAP1, PRPSAP2, PRRC2B, PSMA1, PSMA2, PSMA3, PSMA4, PSMA5, PSMA6, PSMA7, PSMB1, PSMB2, PSMB3, PSMB4, PSMB5, PSMB6, PSMB7, PSMC1, PSMC2, PSMC3, PSMC4, PSMC5, PSMC6, PSMD1, PSMD10, PSMD11, PSMD12, PSMD13, PSMD14, PSMD2, PSMD3, PSMD4, PSMD5, PSMD6, PSMD7, PSMD8, PSMD9, PSME3, PSME4, PSMG1, PSPC1, PSTPIP2, PTBP1, PTCD1, PTCD3, PTGES2, PTGES3, PTGES3L-AARSD1, PTGR3, PTMA, PTMS, PTPMT1, PTPRG, PURA, PURB, PUS1, PUS7, PWP1, PWP2, PYCR1, PYCR2, PYCR3, PYGL, QNG1, QTRT1, RAB10, RAB11A, RAB13, RAB14, RAB18, RAB1B, RAB21, RAB2A, RAB32, RAB3GAP1, RAB3GAP2, RAB3IP, RAB5A, RAB5C, RAB6B, RAB7A, RAB8A, RAB9A, RABGGTA, RACK1, RAD21, RAD23A, RAD51C, RAE1, RALGPS2, RALY, RAN, RANBP1, RANBP2, RANBP3, RANBP9, RANGAP1, RAP1B, RAP2C, RARS1, RBBP4, RBBP5, RBBP7, RBFOX1, RBM14, RBM4, RCC1, RCC2, RCL1, RCN1, RCN2, RECQL, RELA, RELCH, RETREG3, RFC2, RFC3, RHOC, RIC8A, RIF1, RILPL1, RIMOC1, RING1, RNF126, RNF14, RNF2, RNGTT, RNH1, RNPEP, RO60, ROCK2, RPA1, RPA2, RPAP1, RPAP2, RPAP3, RPL10, RPL10A, RPL13, RPL13A, RPL14, RPL18, RPL18A, RPL19, RPL27A, RPL3, RPL5, RPL7, RPL7L1, RPL9, RPLP0, RPLP1, RPLP2, RPN1, RPN2, RPP30, RPRD1B, RPS2, RPS3, RPS3A, RPS4X, RPS5, RPS6, RPS6KA1, RPS6KA3, RPS7, RPS8, RPS9, RPSA, RPTOR, RRAS2, RRM1, RSF1, RTCA, RTCB, RTF1, RTN3, RTN4, RTRAF, RUFY1, RUVBL1, RUVBL2, RWDD1, S100A7, S100A8, S100A9, SAAL1, SACM1L, SAE1, SAFB, SAMHD1, SAP30BP, SAR1A, SARM1, SARNP, SART3, SASH1, SBDS, SBF1, SBSN, SCAF1, SCAMP3, SCCPDH, SCFD1, SCRN1, SCYL3, SDF2, SDF2L1, SDF4, SDHA, SDHB, SDR39U1, SEC22B, SEC23A, SEC63, SELENOO, SERBP1, SERPINB12, SERPINB6, SETD7, SETDB1, SEZ6L2, SF3A3, SF3B1, SF3B2, SF3B3, SF3B4, SFN, SFPQ, SGPL1, SGTA, SH3BGR, SH3GL1, SHMT2, SHTN1, SIN3A, SIRT1, SKIC2, SKIC3, SKIC8, SLAIN1, SLC25A1, SLC25A11, SLC25A5, SLC25A6, SLC27A2, SLC4A1AP, SLC7A6OS, SLFN11, SLK, SLTM, SMAD2, SMAD3, SMARCA2, SMARCA4, SMARCAD1, SMARCB1, SMARCC1, SMARCC2, SMARCD1, SMARCD2, SMARCE1, SMC1A, SMC2, SMC3, SMC4, SMCHD1, SMCO2, SMCR8, SMG9, SMR3B, SMS, SMU1, SMYD5, SND1, SNRNP200, SNRNP40, SNRNP70, SNRPA1, SNRPB2, SNRPN, SNW1, SNX1, SNX2, SNX27, SNX6, SNX9, SON, SORD, SP1, SPAG9, SPARC, SPATA31D1, SPC24, SPINDOC, SPR, SPTAN1, SPTB, SPTBN1, SPTBN2, SPTLC2, SQSTM1, SRM, SRP54, SRP68, SRP72, SRPRB, SRRM2, SRRT, SRSF3, SRSF9, SSB, SSBP1, SSR1, SSRP1, ST13, ST20-MTHFS, ST8SIA4, STAG2, STAT1, STAT3, STIP1, STK24, STK26, STK39, STRAP, STRIP1, STRN, STRN3, STRN4, STUB1, STX8, STXBP2, SUCLA2, SUCLG1, SUDS3, SUGP1, SUGT1, SULT1A1, SUMO3, SUOX, SUPT16H, SUPT5H, SUPT6H, SUSD5, SYAP1, SYCP1, SYK, SYMPK, SYNCRIP, SYPL1, TAF9, TALDO1, TAMM41, TARBP1, TARDBP, TARS1, TARS2, TASOR, TBC1D15, TBC1D17, TBC1D4, TBC1D9B, TBCB, TBCD, TBCE, TBP, TBPL1, TCEAL4, TCERG1, TCOF1, TCP1, TECR, TERF2IP, TFB1M, TFCP2, TFDP1, TGM3, THADA, THOC1, THOC2, THOC6, THOP1, THUMPD3, TIGAR, TIMELESS, TIMM44, TIMM50, TIPRL, TLN1, TMED9, TMEM14B, TMEM33, TMOD3, TMPO, TMT1A, TMX4, TNC, TNPO1, TNPO3, TOMM34, TOMM70, TOP2A, TP53BP1, TP53RK, TPM1, TPM2, TPM3, TPM4, TPP1, TPR, TPT1, TRA2A, TRAF6, TRANK1, TRAPPC12, TRAPPC4, TRAPPC5, TRIM25, TRIM28, TRIM33, TRIP10, TRIP12, TRIP13, TRMT1, TRMT10C, TRMT2A, TRMT5, TRMT61A, TRUB1, TSFM, TSLIG1, TSLIG3B, TSN, TSR1, TSR2, TSSC4, TST, TTBK1, TTC1, TTC34, TTC38, TTC39B, TTLL12, TUBA1A, TUBA1B, TUBA1C, TUBB, TUBB2A, TUBB2B, TUBB3, TUBB4A, TUBB4B, TUBB6, TUBB8, TUBG2, TUBGCP2, TUFM, TVP23C, TXN, TXNL1, TYSND1, U2AF1L4, U2AF2, UAP1, UBA1, UBA2, UBA3, UBA5, UBB, UBE2E3, UBE2O, UBE2R2, UBR1, UBR2, UBR4, UBR5, UBR7, UBXN1, UBXN7, UCHL1, UCHL5, UCK2, UFL1, UGDH, UGGT1, UHRF1, UMPS, UNC119B, UNC45A, UPF1, UPF2, URI1, UROD, USO1, USP10, USP11, USP14, USP15, USP24, USP34, USP39, USP47, USP5, USP7, USP9X, UTP15, UTP25, UTRN, VARS1, VAT1, VBP1, VCAN, VCL, VCP, VIM, VPS13C, VPS26A, VPS26B, VPS29, VPS33A, VPS33B, VPS35, VPS45, VPS4A, VPS4B, VPS53, VPS9D1, WAPL, WASF2, WASHC2C, WASHC3, WASHC4, WASL, WDHD1, WDR1, WDR12, WDR26, WDR3, WDR43, WDR55, WDR77, WDR81, WDR82, WRAP53, WRNIP1, WTAP, XPNPEP1, XPO1, XPO5, XPO7, XPOT, XRCC1, XRCC3, XRCC4, XRCC5, XRCC6, YARS1, YARS2, YBX1, YBX3, YIF1B, YIPF2, YWHAB, YWHAE, YWHAG, YWHAH, YWHAQ, YWHAZ, ZBED4, ZBTB7A, ZC3H12B, ZC3H15, ZCCHC8, ZEB1, ZFYVE27, ZG16B, ZMYM3, ZNF428, ZNF638, ZNG1E, ZNRD2, ZPR1, ZZEF1
Column: elife-78513-fig2-data1.xlsx-in-gel_ABV5811-Gene_name

Genes (48): ANK2, ANP32B, AR, BANF1, CALML4, CFAP99, COX8A, ESRRG, FPGS, FYCO1, H4C1, HMGB1, HNRNPA2B1, HNRNPK, HRNR, KIFC3, KPRP, KRT1, KRT10, KRT2, KRT5, KRT9, NONO, PCNA, PFN1, POLE, PPIA, RPL11, RPL13, RPL14, RPL18, RPL18A, RPL24, RPL27, RPL27A, RPL29, RPL36, RPL6, RPL7A, RPL7L1, RPS16, RPS18, RPS23, RPS24, RPS6, RPS8, SNRPD2, SUMO1
Column: elife-78513-fig3-data1.xlsx-in-sol_JJ_XD955-Gene_names
Caption: and found very little protein contamination in Ad26.COV2.S compared to ChAdOx1 (Figure 3A-C and **Figure 3—source data 1**)  List of proteins detected by mass spectrometry in three Ad26.COV2.S vaccine lots, ChAdOx1 nCov-19 vaccine lot ABV9317, and HAdV-C5-EGFP

Paper: PMC9313527 (part 2 of 3)
